Source: Rummagene, which extracts columns of genes from supplementary tables. Genes are given as human symbols even where the study used another organism, and not in the table's order.

Genes (5): EPHX3, EPHX4, EPHX2, LTA4H, EPHX1
Column: v1.xml-Table_1-gene_name

Paper: PMC3495083
